Paper: PMC12302663
Gene lists read by software from the paper's tables and supplementary files (Rummagene). Names were converted to human gene symbols, whatever the organism studied; row order is not kept.

Column: mmc1.docx-3-Gene
Genes (11): PTGS2 NCOA4 GAPDH GPX4 ACLY TFRC IREB2 ACACA FASN SREBF1 FTH1
